Source: Rummagene, which extracts columns of genes from supplementary tables. Genes are given as human symbols even where the study used another organism, and not in the table's order.

Genes (24): LAT2 TXNIP MAP3K2 CHI3L1 AR LCK PYCARD CD72 SH2D2A SUGT1 NLRP3 PLCG1 KDR KIT PLCG2 ERBB2 EGFR SH3BP1 ETS1 HSP90AB1 VEGFA CHI3L2 BLNK GAB1
Column: Table_8.XLSX-Annotation-Input_ID; Table_8.XLSX-Annotation-Gene_Symbol
Caption: the 24 genes predicated, 12 genes were enriched in cancer-related pathways (Figure 7B and **Supplementary Table S8**)  The annotation and function enrichment analysis results for the genes in the function network constructed by GeneMANIA  Click here for additional data file

Genes (36): KANK3 TENT5C FGL2 AFAP1L2 ISLR2 C3AR1 PIWIL2 IGSF3 KRT18 PTGES3L XKR5 CPNE4 SCNN1A SCN2B SH2D2A RAB39A NOTUM TMEM179 PHACTR3 ZFP57 ELMO1 PLCG2 EXOC1L NKD1 MAPK8IP2 BSN MBP RAP1GAP2 SLC37A1 EFHB GAS7 SLAIN1 CLIC6 CYP2S1 EFNB3 NKX2-8
Column: Table_7.XLSX-Cluster_1_Annotation-Input_ID; Table_7.XLSX-Cluster_1_Annotation-Gene_Symbol; Table_6.XLSX-cluster_1-Gene_Symbol
Caption: were enriched mainly in cytokine production, transport, gliogenesis, and metabolic processes (Figure 5E and **Supplementary Table S7**)  The annotation and function enrichment analysis results for the genes in three significant clusters in the F. nucleatum-treated group according to STEM analysis  Click here for additional data file

Genes (50): MERTK CLIC3 SMIM10L2A FCRLA SPATA31F1 MCOLN2 PKD1L3 SLC16A11 H3C8 SLC16A9 NODAL CFAP91 PCSK1 HMGCLL1 ALOX15B IGFL2 ERLN MGP SLC6A17 CORT TAS2R3 COL28A1 WFDC3 PCYT1B TRAPPC3L PDE11A CDRT4 H2BC26 KRT38 PITX3 LMO3 IL1B NLRP3 TMT1B ASB5 CTXND1 ADGRG6 GRIA4 HSPB2 LBP NXPE1 BNIPL HAS1 GNG7 MCF2L SPANXB1 CHI3L2 FPGT-TNNI3K NIPAL4 GPR37L1
Column: Table_7.XLSX-Cluster_2_Annotation-Input_ID; Table_6.XLSX-cluster_2-Gene_Symbol

Genes (52): CHI3L2 H3C8 MCF2L CORT IL1B GNG7 KRT38 CFAP91 GRIA4 MCOLN2 SPATA31F1 PCYT1B SMIM10L2A ADGRG6 SLC6A17 BNIPL NODAL HAS1 FCRLA PITX3 ALOX15B NXPE1 COL28A1 ASB5 SLC16A11 MGP C4orf17 ERLN HSPB2 CLIC3 NLRP3 HMGCLL1 H2BC26 IGFL2 TMT1B CDRT4 SLC16A9 PKD1L3 SPANXB1 LMO3 TAS2R3 PCSK1 NIPAL4 C2orf66 TRAPPC3L LBP CTXND1 GPR37L1 MERTK FPGT-TNNI3K WFDC3 PDE11A
Column: Table_7.XLSX-Cluster_2_Annotation-Gene_Symbol

Genes (35): NGEF ADAMTS17 PRR18 DCAF12L2 CFAP57 SLC6A2 BCKDHA TRPV3 TOGARAM2 GPR156 DYSF TUBB1 SLC35E2B AIF1L ACTR3C ZYG11A NCF2 C9 FSBP TMEM176B CNTD1 ZSCAN32 SKOR1 AKNAD1 OR5B21 SLIT1 HSD17B2 PDZD4 L3MBTL4 SH3TC1 C1QTNF4 RAI2 KCNK12 SORL1 TNFSF10
Column: Table_7.XLSX-Cluster_3_Annotation-Input_ID; Table_6.XLSX-cluster_3-Gene_Symbol

Genes (36): GPR156 PDZD4 AIF1L PRR18 DYSF S1PR3 ACTR3C L3MBTL4 RAI2 TNFSF10 CFAP57 TMEM176B HSD17B2 ADAMTS17 TUBB1 C9 BCKDHA FAM241B ZSCAN32 NCF2 NGEF SORL1 SLC6A2 DCAF12L2 ZYG11A KCNK12 SH3TC1 FSBP AKNAD1 OR5B21 TRPV3 TOGARAM2 CNTD1 C1QTNF4 SLIT1 SKOR1
Column: Table_7.XLSX-Cluster_3_Annotation-Gene_Symbol

Genes (96): LRRIQ1 CMKLR1 NDP GSTM5 SPARCL1 EGR3 CADPS RGS16 PALM FNDC5 PDE1A RNF128 COMP MRAP2 VEGFD LRGUK ART5 JCHAIN DIRAS3 MECOM IGF2BP1 RSPO4 MCF2 ERICH3 PTX4 GPR37L1 RUNDC3A DYNC1I1 SMCO2 WNT16 MGP TSPAN2 ICOSLG SRMS CCIN TMEM74 LVRN SCARA5 RPEL1 PLCXD3 CRTAM SLC6A17 ZSCAN1 ASB5 XK H2AC13 DCT CHRDL1 PTGDR SEMA3E PSG4 MLC1 TMIE SLC30A8 PPP1R36 RANBP3L RBP1 ALDH1L1 STMN2 P2RY6 KRT33B PLXDC1 RHOV HRH4 SLC51B TXLNB RCSD1 BTN1A1 DMBT1 CELA1 MERTK CYP11A1 SULT1C4 TAS2R4 SYTL5 PGM5 OMP CYYR1 KRT19 TBX18 OGN SCIN RIBC1 RBM46 CYP17A1 DRAXIN TRAPPC3L TNNC2 SAMD3 BMP6 ARID3C RUBCNL ANKRD22 CHI3L2 THEMIS ENDOU
Column: Table_5.XLSX-Cluster_1-Gene_Symbol
Caption: and then decreasing (blue, cluster 45, such as ARC and HID1) (Figure 5A and **Supplementary Table S5**)  Five significant gene expression clusters in the control group according to STEM analysis (P < 0.001)  Click here for additional data file

Genes (76): PTK6 ACVR1C PHYHIP RASD2 COL21A1 PLGLB1 CACNB4 CRACR2B EFNA1 OR2W3 UMODL1 KLHL41 GPC5 VASH2 AMN JPH1 PTGDR2 SULT1B1 APOBR HPSE2 BTG4 ST8SIA4 PRG4 CNFN ADCY2 SYT7 INHBB KCNN2 EFHC2 ADAMTS15 IL1R2 PRR15 SAMD13 IGFL4 NPC1L1 FREM1 SIM2 KRT15 CTXND1 AQP3 CYP2A7 IRF6 SLC39A2 HES1 BCAS1 FAM13C MRO TRPV6 RIPOR2 CTAGE8 INSC BHMT DNAH3 MMRN2 IL20 GDF6 GPX2 SERPINB12 KCNC1 IPCEF1 PYY CA7 IRX2 SARDH STAR ANK3 IGFLR1 NTRK1 DUOX2 HS3ST2 AKR1B10 SLC7A10 SPAG6 SMIM1 A2M TM4SF18
Column: Table_5.XLSX-Cluster_2-Gene_Symbol

Genes (105): TMEM233 SLC5A9 TRIM9 ERLN FAM43B CIMIP2A ANGPTL8 EPB42 CALHM4 ASPRV1 HLF KLF17 NTRK2 MERTK SUSD3 SLC47A2 SPTB ONECUT2 TSPAN8 CHI3L1 SLITRK1 ICA1 TNFRSF8 GAS2 SIX3 PLIN1 CYP17A1 BRINP1 GOLGA8T CCDC181 MAP1LC3C FAT3 FAAH2 DDO TMEM74 CCDC110 ZNF541 EMCN SMIM10L2A PSG7 AKR1B15 HFM1 ELANE CBY3 RGS7BP ANGPTL5 FPGT-TNNI3K RIMS1 FNDC11 GOLGA8K FAM20A GPR37L1 CFAP43 SEZ6 RASGEF1A ANO4 NR5A2 IL21R IGF2BP1 RGS22 COL9A3 TEX29 TPRG1 MMP13 PTH1R MORN3 PM20D1 ABTB3 STEAP4 PKP1 OMP RASSF9 CNTN2 CKM IGFL2 CLDN6 IL1B SH2D6 TNN H2AC19 GLIPR1L2 SMCO2 CAPN3 FREM3 EGLN3 PIP ADCY10 CHRNE TAC4 SFRP4 FBXW12 CTSW LIMS4 TMC2 MLC1 SRSF12 P2RY4 CLVS2 OPRD1 CCDC62 KL CYP27C1 KCND1 UBE2QL1 FGR
Column: Table_5.XLSX-Cluster_3-Gene_Symbol

Genes (31): NR1I2 PRKAG3 TRIM29 CYSLTR1 WNT7B CACNA1H PCDHB12 ATOH7 TMEM145 NUGGC CABP1 TCEAL2 FAM228A SLC12A1 KCNN1 TULP2 LRRC4B MDP1 WNT10B TRPM1 ADORA2A GPR62 UPK3B DIO1 PTPN5 KRT9 FAM151A HEATR9 GABRB2 CHD5 SFMBT2
Column: Table_5.XLSX-Cluster_4-Gene_Symbol

Genes (42): TMEM253 MYH15 FIGNL2 RTP2 SEMA3G IRF4 NPNT DNAI7 EGFLAM ITGB7 BHLHE22 NKX3-2 VAMP8 ARC LRRTM2 MYRIP STARD6 INSRR TMEFF2 RAB37 ANKRD18B SYT5 SEC14L5 HAND2 GRIP1 AP3B2 KLHL33 HID1 COL28A1 SLC46A2 TSPAN32 IHH DPYS PCDH20 FCGR2A RNF212B RTN1 NLGN3 SHC4 GUCY1A1 SLC5A12 CPA6
Column: Table_5.XLSX-Cluster_5-Gene_Symbol

Genes (50): DCP1A USHBP1 TNFAIP1 L3MBTL4 UBE3A PLXDC2 GRB2 AXL TP53I11 MMP19 TSPYL2 MAFG DLC1 SF1 PTPRJ CD163 TSPAN32 SMG7 YTHDF1 BCL7A BCL2L1 ERAP1 SRC ADAM17 SKI HUWE1 MAX CADM1 RBM6 TFE3 SCMH1 DEDD NF1 TNFRSF10A NUDCD1 IST1 MAF C1QTNF7 TM9SF4 CSK PVR SLC35A4 CCND2 CRACD LTBR ARHGEF17 SERINC1 BICRA IGF1 WNK2
Column: Table_4.XLSX-Supplementary_Table_S4-gene_symbole
Caption: and genes that were stable through all the stages (cluster 4) (Figure 4B and **Supplementary Table S4**)  Fifty overlapped tumor-associated genes (TAGs) between time-series DEGs and all the TAGs in the CTD database  Click here for additional data file

Genes (5): NLRP3 CHI3L2 SH2D2A PLCG2 L3MBTL4
Column: Table_9.XLSX-miRNA-Gene
Caption: NEOROD1, PAX4 and ELF3. Finally, the TF-miRNA-mRNA regulatory networks were constructed (Figure 8 and **Supplementary Table S9**)  All the miRNAs and TFs targeting to the five dynamic DEGs (PLCG2, CHI3L2, L3MBTL4, SH2D2A, and NLRP3)  Click here for additional data file

Genes (788): UBA2 MGRN1 ITM2B MED13L SMPD1 GBF1 MLC1 AJUBA CPQ TENT2 LTBP2 SYNE1 AP2A2 RREB1 IRF7 ZZEF1 CORIN RHOT2 ATXN2 ARF1 DLC1 USP25 UBE2G1 GRB2 NAPB GEMIN4 SPIDR PDE1A CPSF6 CYBRD1 CAMTA2 ANO4 UBN1 SETDB1 PLCG2 GORAB MRTFA SART1 PTGIS OXSR1 CTBS BRAF GAPVD1 ADORA2B PIK3IP1 ARHGEF17 LARP4B UBE2D2 INTS1 TSPOAP1 AP3D1 LRP5 DOCK9 SHMT2 ZNF350 MOV10 SMAD3 USP9X AXL HCFC1 UVRAG TTC17 SERAC1 TASOR2 COASY DDHD1 MOCS1 KCNC4 NSRP1 EPHB6 RAD23A PAFAH1B3 CFI PLA2R1 IGFBP2 SHISA5 RAB5A ARHGDIA TNIP2 TM9SF4 IST1 TRABD RLIG1 RNF19A FBLN1 TMEM198 HDAC7 MBOAT1 CYRIB UTP23 ATN1 ECE1 MCEE BRD9 HNRNPA0 RBIS TUT4 UBE3A ITGB5 GAK CYB5R4 ELAVL1 RANBP3 RHEB AZI2 RNF130 PATL1 LRRC23 AFAP1 RGMA B3GALT4 CDH13 HHEX PLS1 ARCN1 EML1 BCL7A SCAF1 LMF1 TMUB2 ZNF609 PIP ZNF157 SFRP1 SLC38A2 KDM5A RMC1 TSPYL2 ICOSLG LPAR3 GPC3 ABCD1 PCDHGB6 ARHGEF18 NFE2L1 RASL12 H4C15 WDFY3 SH2D2A INTS11 SPPL3 SLAIN2 RBM17 GNAQ MED10 BABAM2 AFDN CLASP1 SNRPB BMP6 UBE2H ZNF804A MGAT4A HLA-C TSPAN32 AFF4 ERICH1 ORMDL3 PACC1 LAMA1 PRPF8 PCOLCE2 LGMN PLOD3 SMARCA4 EDC4 BOC GORASP2 TCOF1 GPR153 BEX4 TBC1D22B CXXC5 MAFG CENPV SNAPC1 OR2L2 PLXND1 FTO NPRL3 WDTC1 SLC5A9 SINHCAF WDR17 ISL2 GLIPR2 ZNF699 GTPBP2 POPDC3 IRS2 GPBP1 UBAP2L PRRC2B ELOF1 RNF213 ATP6V1B2 KCNE3 SUMF1 XPR1 SELENOK SLC22A4 C17orf67 HELZ2 CSDC2 ADAM17 TJAP1 PITPNM3 GNAI1 C2orf66 NF1 ERMP1 IL10RA ORMDL1 ATP2B1 L3MBTL4 PLXDC2 EPHA3 ATF6B WRNIP1 MAF SEC16A EPHX1 PCNX4 CSK MMP19 TSLIG2 HCCS RAB32 PCDHGC3 SOD3 VPS13D GCSAM SLC25A25 NOP14 PCDHGA9 SCAND1 ADAMTS7 CRACD QTMAN PCDHGA11 CTNS CFD TCERG1 NUP98 GMPR HECTD4 CTH PTPRJ JCAD SPP1 TOX4 ZRANB1 HTT FOXP4 WHAMM TLX3 FBXO11 ATP13A1 SIX2 RUBCNL PPFIA1 UBE2W HPS1 SNX11 PHKA2 ATG4B FAAP100 TEAD1 PPP3R1 CNST MCTP1 SYMPK MFAP4 FBLN5 RANBP9 SLC43A3 ATF4 SLC7A6 COL5A1 RICTOR SHROOM3 SRRM2 NUFIP2 SHKBP1 USP32 TMEM161A C11orf24 NUP153 RAF1 GMEB2 C11orf87 CST3 HEG1 SNX29 DUSP10 ANKRD27 CYP3A7-CYP3A51P DERL1 PAK2 SBNO2 SLC35A4 TRRAP CCNL1 KLHL5 PMPCA SYN1 SMURF1 C1QTNF7 CADM1 EIF5A2 DCP1A HUWE1 SLC1A5 MICU1 ATL2 TULP4 KLC2 TNPO3 PHKA1 ARHGEF12 FBRS USF2 NTMT1 ADAMTS8 SCMH1 B3GAT3 ENPP1 EVI2B DTX2 CCDC9 AMMECR1L ADAR ARL8A RNF10 SP2 TDRP FST SHISAL1 XPO6 CD302 PPP1R15B SMPD4 PVR ZDHHC1 RNF111 TIMM9 TAF10 MX2 DIRAS3 DORIP1 ZNF580 CDH11 COL15A1 STING1 ATP6V0C PPP6R1 VEGFC BCL2L1 COL8A2 PRCC R3HDM2 LVRN CPED1 BMP1 FBXO46 SERPINI1 HNRNPUL1 ADM2 TMEM69 SLC12A7 RAB11B BSDC1 NAPA BTG3 METTL17 DYNLT3 PPP6C LARP6 UBE2L6 ZUP1 NPIPA7 CDK16 AIFM2 STRN4 C1orf122 CFB LRATD2 FZD8 AFTPH ATP6V0A4 GGT5 HMGXB4 FER1L6 HDAC9 CLIP4 GSTT2B WNK2 DCN MARK3 MECP2 CCDC59 CHSY3 BEX2 CD81 CRY1 SLC26A11 CD22 DYNC1H1 LTBR LPIN2 PLXNB1 IL23A WASL C22orf31 SMG1 FAM174C CPT1B LTAP1 L1CAM VPS26C GPBP1L1 RAVER1 MAT2A SIAE JAGN1 CHMP1A KDM3B CD55 SPINK5 POLG AFF1 ALAD NKIRAS2 PIGQ CMC2 EDIL3 SCAF4 BTBD3 HTRA1 STMN2 STX16 MDGA1 RAMP1 YPEL5 SNRNP200 GRINA DCAF7 BRD4 IRF9 GPR107 CRLF3 ADAM19 RIPK2 VSTM4 NAA30 KHSRP FAM193A MMP27 TEDDM1 CFH VAC14 MARK2 TMEM59 CRIM1 CXCL13 EP300 KREMEN1 NECTIN3 UBE2D3 C4orf36 ELK4 RNF216 FKBP9 PNPLA8 CDC42EP1 GPATCH8 CCDC82 APOD CNOT1 CHERP UFM1 SMAD6 IFRD1 OAS3 PPP2R2A POPDC1 PIP5K1A CDH15 FBXW11 RHOT1 TRPC6 EPHA4 KIF6 NAMPT INPPL1 MOXD1 ZKSCAN8 FAF2 SLC2A12 DTX3 SNX24 RBBP6 HAAO NPR2 MC4R BICRA TSPAN31 TMEM222 ARL8B VKORC1L1 NHSL2 FAM234A TBP LOXL1 TNFAIP1 KANSL3 RAPGEF1 N4BP1 EDC3 ARHGEF2 AKAP5 GTF3C5 ARLN ALS2 ERAP1 SCPEP1 ILF3 IFITM3 CRLF1 PRRC2C RAB9A TP53I11 RRBP1 MORC2 IFI27 RAC1 FBXO28 SERPINF1 FOXK2 STIM1 WAC RND3 FOXP1 RAPH1 PI4KA POGZ CERCAM RIN3 PRRC2A CCNK VPS37A ENPP5 ANKRD11 TCTN1 NCEH1 METTL25B LRRC59 CARS2 ISM1 PITPNM2 CDV3 TAOK3 SIN3B GNS RGS7 RHPN1 SCAMP4 PLEKHB2 STRN3 RNF4 VMA22 RNF185 THSD7A S1PR2 INHBB PKIA ASB7 GNB5 PODNL1 GALE NUDCD1 CLDND1 ISG15 DLG5 RMP64 PEX14 BTD MAOB HIRA UBE2Q1 KLF5 NPTX2 PIAS4 PTBP1 ATP11A BRD1 CD163 GNPTG MAX STAT3 TNRC18 MCM3AP RNF169 ZC3HAV1 ARIH1 EPHA5 LMX1B DAPK1 FAM20A DGKZ SPIRE1 FARP2 LRP10 SSPN USP31 NCOA1 TMEM67 COL21A1 MZB1 POR SSU72 KLHL26 PCDHGA10 CA5B MYO1D TAF3 FKBP11 FOXJ2 ST6GALNAC3 SLC41A1 AVL9 TRIM25 SKI MYEF2 FBLN2 CPSF7 KMT2D NCKAP5 LMBR1 ZNF800 THOC5 PPARG USHBP1 UBQLN1 CYYR1 LSM14A KIF26A SEC24C IRAK1 CSNK2A1 IGF1 NTNG2 SRGAP1 MFHAS1 PARP12 ENTPD4 WWC2 YLPM1 SYDE1 YTHDF1 AUP1 OSGIN2 MAGI2 PCDHGA12 SMG7 PRCP IGF2R TIGD2 PAPPA2 FRZB USP54 TRAF3IP2 LRRC32 ZNF430 TMEM190 DVL3 CARS1 HTR2A ULBP1 SF1 CNOT3 RBCK1 RPAP1 CCNH PDHX CHRM2 RBM6 SLC15A3 GET4 ZDHHC7 PPP1R15A ARID1A SLIT3 SGTA P4HA3 SERINC1 TTBK2 BRI3 ETV7 GABRA5 UBR4 GBX2 MBD6 MAN2B2 ADNP ANKIB1 MEGF9 C9orf72 WAPL PTPRG GATAD2A SBF1 SESN3 DAZAP1 EP400 HLA-DMB DNAJC4 KDR SLC22A15 FCGRT RNF214 PRUNE2 SAV1 REXO1 ITGA7 BACE1 LARP1 PCID2 TBC1D15 JAM3 ATXN7 HDAC4 JPT1 SUSD1 MKRN2 EFEMP1 PPM1G ZNF414 ACTN1 NLRP3 TNFRSF10A SLC35A2 GCNT1 ANKS6 NPC1 LCOR DEDD TFE3 SENP5 ARHGEF7 ATP7B CHPT1 ABL2 SOAT1 CDC42BPB WNK1 SRC TRIT1 LSP1 CCND2 TIMP1 MORC3 NRG1 TOMM40 PLSCR1 EIF2AK2 TIMP2 OGN PTK2B IL13RA2 MYO1C TAP1 LTBP3 ARAF SUPT6H GDF15 CHI3L2 PRDM2 TRPV6 SLC38A1 CDC42EP3 CLDN12 SARDH NREP RSL24D1 ATG4D ATP6V0B OLAH
Column: Table_2.XLSX-Supplementary_Table_S2_790genes-Gene_symbol
Caption: addition to this, 790 significant time-course DEGs were identified and divided into nine clusters (**Supplementary Table S2**)  The gene symbols of all 790 DEGs  Click here for additional data file

Paper: PMC6970952
